Source: Rummagene, which extracts columns of genes from supplementary tables. Genes are given as human symbols even where the study used another organism, and not in the table's order.

Genes (34): AKT2 APOBEC3B ARID1B ATM BARD1 BRCA1 BRCA2 BRIP1 CASP8 CCND1 CDH1 CDKN1B CHEK2 ERBB2 ERBB3 ESR1 FGFR1 FGFR2 FOXA1 GATA3 MAP3K1 MAP3K13 MSH2 MYC NCOR1 PALB2 PIK3CA PTEN RAD51 RAD51C RB1 SMARCD1 STK11 TBX3
Column: BMRI2022-9605439.nxml--Gene
Caption: substantial implications for cancer prevention, early detection, and treatment for patients and their relatives (**Table 2**)  Genes, mutation type, and biochemical product active in breast cancer [224]BRCA1BRCA2PIK3CAMYCPTENCCND1ERBB2ERBB3FGFR1FGFR2GATA3AKT2ARID1BCASP8CDKN1BMAP3K1MAP3K13NCOR1SMARCD1TBX3RB1ESR1FOXA1CDH1APOBEC3BPALB2ATMCHEK2RAD51RAD51CMSH2BARD1STK11BRIP1MALAT1HOTAIRMEG3H19

Paper: PMC9038417
